Paper: PMC10705666
Gene lists read by software from the paper's tables and supplementary files (Rummagene). Names were converted to human gene symbols, whatever the organism studied; row order is not kept.

Column: nihpp-2023.11.27.23299062v1.nxml--gene
Caption: with a protein binding partner, form a disulfide bond, or are ion- or ligand-binding (**Table 1**)  Top 20 most pathogenic novel discoveriesETF1WDR5UBE2D3EIF4A2ANP32AUBE2HXPO1COPS2RBBP7DDX17SPIN1WARS1MAT2AKCNN2ZMYND8ACTC1PSMA2MAP2K4ZBED4NFKB2CALM1
Genes (21): RBBP7, UBE2H, NFKB2, XPO1, ETF1, WARS1, UBE2D3, MAT2A, KCNN2, EIF4A2, MAP2K4, ZMYND8, PSMA2, ANP32A, DDX17, COPS2, WDR5, ACTC1, ZBED4, SPIN1, CALM1

Column: media-7.xlsx-SuppTable04-gene
Caption: Through score thresholding, we identified variants in 119 novel genes (**Supp. Table 5**)
Genes (119): KCND2, MACROH2A1, PRG4, PPP2R2A, H2AZ1, NEUROD2, ZMYND8, DHX9, ZNF777, YME1L1, UBE2D3, HDAC5, CCT8, PABPN1, UBE2H, MPPED2, DDX42, CAPZA2, EIF5B, PRKAA1, ABCE1, ZBED4, ALCAM, OTUD5, RPGR, HSP90B1, RTF1, BTK, SPIRE1, CSNK1A1, UBA2, NR3C1, HDAC2, MAT2A, COL3A1, ETF1, ACTC1, SRSF3, PSMA2, GNAI2, WDR5, ZMYM3, SNW1, FBXL3, EIF6, LRRC8A, TAF4, CALM1, ATP5F1B, RNF19B, IKZF1, EIF4A2, WARS1, ATF2, SF3B1, VAV2, G3BP2, INHBA, HSPA5, RBBP4, CYBB, ZFX, PRPF19, C1GALT1C1, SLITRK4, RAN, PPP3CB, ING1, SWT1, NACA, NRN1, AMIGO1, ARIH1, DDX17, ARL1, ANP32A, CBX5, GNAL, PPP3R1, NFKB2, TRPC4, DDX46, MAP2K4, RBBP7, PSMD14, COPS2, LHX5, CLASP1, KDM2A, UBE2I, ELAVL4, DSCAML1, DCAF5, CARM1, VSTM2A, ARIH2, XPO1, GFUS, MAP4K4, KIF5B, DNAJA1, TBC1D15, PIK3CD, STAT3, SPIN1, RPS8, EGR3, STX1A, PRKCB, SLC17A7, KCNN2, USP12, RFX3, LHX6, ARF3, CALM2, DHX8, SF1, DNAJC2

Column: media-10.tsv--node1
Genes (200): CHAMP1, ATF2, DPF2, SOX10, PIK3CA, ARHGAP35, PPP3CB, CHD8, CAMK2B, GRIN1, ARF1, SF1, PPP2R2A, DNAJC2, CREBBP, HDAC4, ATP5F1B, ATRX, ABL1, CTNNB1, BCL11A, MAP3K7, EFTUD2, KDM6A, CDK8, PTEN, OGT, ITPR1, TCF4, PTPN11, ETF1, SNAP25, UBE2I, PRPF19, KMT2A, BRPF1, PPP2CA, ABCE1, EIF5B, SETD2, DYRK1A, KANSL1, ARID1B, SOX11, ANP32A, FOXP1, LZTR1, HUWE1, PSMC5, ASXL1, SKI, TLK2, PHF6, SMARCA2, SLC6A1, SMARCB1, CBX5, CHD3, CSNK2A1, GABRB2, MACROH2A1, KMT2C, DDX46, MED12, RBBP7, DDX42, KMT2B, KCNB1, SNW1, CHD4, AHDC1, PRPF8, BTK, HRAS, CACNA1C, PIK3R1, RAC1, GRIN2A, ACTC1, DNMT3A, HDAC8, BCL11B, G3BP2, BRAF, UBE2D3, GABRA1, IKZF1, RBBP4, DDX17, SF3B1, CHD7, KMT2E, BCOR, GNAI1, CAMK2G, NOTCH1, CSNK2B, UBE2H, ADCY5, FOXG1, TAF1, CASK, MEIS2, CARM1, HNRNPU, SMAD4, POGZ, KMT2D, NR3C1, ALG13, MTOR, GATA3, SMARCA4, NFIX, H2AZ1, HDAC2, CALM1, FGF12, PPP2R1A, ARID1A, DLG4, GNAO1, CALM2, RAI1, MIB1, PSMD14, KDM5C, TRIP12, CBL, KRAS, HECW2, DNM1, H3-3A, HSP90B1, EHMT1, UBA2, CSNK1A1, DDX3X, GNAL, EP300, CTCF, MECP2, HNRNPK, SYT1, NAA10, HSPA5, ING1, RPS8, FGFR2, DDX23, STX1A, HNRNPD, SETD1A, AUTS2, CLTC, LHX6, MSL2, CAPZA2, GNAI2, CCT8, CACNA1E, TAF4, PHIP, NFKB2, DNAJA1, ARL1, ARIH1, ADNP, U2AF2, DHX9, KAT6B, SATB1, GATAD2B, KAT6A, PPP1CB, SIN3A, PACS2, CACNA1A, TRRAP, PSMA2, FBXW7, COPS2, RAN, AMER1, PUF60, KDM6B, STXBP1, HDAC5, GNB1, PIK3CD, SMC1A, RERE, PABPN1, EEF1A2, DHX8, GNAS, PACS1, PIK3R2, MAP2K4, ATP6V0A1

Column: media-10.tsv--node2
Genes (204): MORC2, IQSEC2, HDAC4, CAMK2G, TRIP12, TFE3, STX1A, MAP2K1, FGF12, RAN, GRIA2, KMT2A, GNAS, ZBTB18, TAF1, CHD3, HNRNPK, CHAMP1, SOX5, STXBP1, CHD8, CBL, RPS8, PPP1CB, CSNK2B, EFTUD2, SMAD4, EIF6, HDAC5, OGT, CTNNB1, NAA15, PDHA1, SET, KCNQ2, GNAL, PRPF8, HRAS, POGZ, HUWE1, KMT2C, PHIP, STAG2, SRCAP, PIK3R1, G3BP2, CALM2, SPEN, KCNQ3, MACROH2A1, PPP2R2A, PTPN11, PPP2R1A, SMC1A, WDR26, MTOR, SF1, MEF2C, KCNH1, CSNK2A1, KAT6A, DNMT3A, PPP2R5D, GNB1, TAF4, KAT6B, YME1L1, KRAS, KDM5B, WDR5, TAB2, GABRB2, SATB2, ETF1, CAMK2B, RAC1, SRRM2, GNAO1, KMT2D, SPIN1, DDX17, PRPF19, HNRNPD, EP300, DYRK1A, PRKAA1, DLG4, SYT1, CNOT3, DPF2, ZFHX4, RPS6KA3, MAP3K7, ATP6V1A, ZMYM3, USP9X, MED13L, PSMA2, NFKB2, PBX1, STAT3, SETD2, PHF21A, MED12, GNB2, KMT2B, PUF60, RIT1, RBBP4, PSMD14, GATAD2B, YY1, H2AZ1, KCNA2, HSPA5, KDM6B, HDAC2, LZTR1, TRPM3, USP7, MYCN, CASK, ARF3, ING1, FOXP2, GRIN2B, UPF1, CALM1, H3-3A, TRAF7, MECP2, ZMYND8, CREBBP, GNAI2, PABPN1, RPGR, SF3B1, EHMT1, PSMC5, PPP3R1, SPTAN1, SHOC2, TLK2, DDX3X, PIK3CA, TCF7L2, XPO1, UBE3A, PIK3R2, PTEN, FGFR3, WDR37, NR3C1, SETD1A, IKZF1, UBE2I, KDM6A, ARID1B, ZNF148, NSD2, SIN3A, SNW1, UBE2D3, TRPC4, PIK3CD, TCF20, SMARCA2, CBX5, NOTCH1, SMARCB1, TCF4, MFN2, GFUS, CHD4, BCL11B, GRIN1, TRRAP, GABRB3, TRIO, SKI, HNRNPU, PPP2CA, DHX9, ZEB2, KMT2E, SCN2A, GRIN2A, PPP3CB, VAMP2, WAC, WDR45, U2AF2, VAV2, UBTF, FBXW7, SMARCA4, NACC1, RERE, NR2F1, TBL1XR1, RTF1, RBBP7, KCNN2, SCN1A

Column: media-11.xlsx-SuppTable08-gene
Caption: (1.6 on average to 3.1 p=0 for direct interactions; Fig. 3, Sup Fig. 7, **Supp. Table 8**)
Genes (1774): USP51, TRIP12, URGCP, TCHHL1, OTUD7A, INSR, UTP15, SHOC1, PSME3, FUNDC2, LRRFIP1, PFDN1, GFPT1, MON2, DYM, DDX4, ZSWIM8, TCEA1, PTPN11, NFIA, ANKRD13A, CDH9, INTS6L, DYRK1A, ZMIZ1, NFKB1, GABRG3, MEF2C, DNM2, USP48, GRIN1, RPTOR, ARL1, PLIN3, SMC3, CLTC, SH3BP5L, NT5C3B, CAMK2D, TCF4, PDE4D, SPNS2, ATP2B1, HNRNPAB, GSTM5, SLC25A25, GJA4, AKAP4, PARP14, EIF4G1, ABHD2, KDM4C, SNW1, RABGAP1, PML, CLCN6, SF3A1, UBE2A, CYP3A4, NAP1L1, TRIM11, FAM120A, NOC3L, RNF2, NR2F6, DRD2, TOP2A, RBL2, NUP214, DNM3, VAV2, CCDC88A, AP2B1, PI4KB, TRPC1, AMPD1, SCD, LGR4, ABCF2-H2BK1, GABRG2, YTHDF2, ITPKA, SEC11C, BNIP3L, RPP25, ERF, POU3F3, WDR26, SUV39H1, AFG3L2, NACA, PRPSAP2, COL2A1, PSMA2, PUF60, SLC6A6, EIF2B2, ACTC1, DHX9, CCDC25, TBC1D25, KPNA1, RBM10, C19orf44, LPAR3, SOX9, SNX13, KCNA3, TNNC1, RBBP5, MFSD2B, KCNN3, MAP2K5, MCTS1, ZNF287, KANSL3, ATXN3, KLHL3, MGAT4A, CBX3, YWHAG, CSNK1A1, CTDSPL, DGKI, DERPC, ZNF711, IL1R1, DDX43, CTNNA1, ALG5, ITK, PPP1CB, GPC4, TAF5, CELF4, RFX3, TM9SF3, INTS3, TNRC6C, UBE4A, CNOT3, PPP3CB, ZNF709, ZDHHC9, CNOT9, KIF3C, DDT, GFAP, BTK, IRF4, NAA35, PABPC1, FGF10, R3HDM2, SRPRA, CSNK2A1, ZNF761, SLC12A3, AMIGO1, HSPA1L, RAG1, KDM4D, IARS2, EEF1A2, SLC16A1, HSPD1, CFL1, LTA, HOOK3, GFM2, CPSF3, SUPT20H, FBXL17, COPS2, CHCHD4, BRPF1, IGF2BP2, MORC1, SLC9C2, RAB11A, KLHL20, PRKCE, THPO, AGPAT3, FBXL19, TNFRSF13C, RAPGEF1, ZC3H14, OLFM1, MYO16, ARID4B, RAE1, TRAPPC6A, ESRRG, TBX3, PIK3C3, NFIB, STXBP1, USP10, QSER1, PPP3CA, COL5A1, ELOVL6, MYH3, ATP2B2, STAU2, VPS4B, ADRM1, DNMT3B, PITPNM3, FRMD4A, MTMR3, NOS1AP, PLXNA4, AWAT1, CAMK2A, FMNL1, TBPL1, ZC3H11A, LUC7L3, SMC2, BRWD3, FAM120C, CNGA2, PURA, OXSR1, PIP4K2A, EEF2, PLCXD3, UBQLN1, FGF14, PLXNB2, SGK3, ZNF630, ZNF670, OTX2, GADD45A, EPB41L1, AGPS, SPAST, OR10S1, RORC, ANP32B, CDC16, ZNF217, ERVH48-1, AP1G1, YIPF5, FBXW7, PER2, CAP2, SCYL2, ARHGEF12, HSD17B7, KLHL15, KMT5B, CBL, SCARB2, LRRC59, EBF3, ARHGAP32, MAP4K5, CELF1, THOC1, SATB2, SYCP1, TSPAN14, MAPK1, METTL3, NSD2, DEPTOR, SMAD5, RNF113A, MAP2K6, ZBTB14, DOT1L, KCNH3, SF3B4, PCDH19, ITGAV, CHSY1, STAT3, ZNF358, MARCHF6, GMDS, SLC12A5, RPRD1A, FTL, GAS7, PBX3, SSH1, ACVR1B, DSCAML1, CNOT11, PARP1, FGD1, SERPINI1, GNAQ, TBCEL, CRYBA1, PRKRA, CDK16, CCR1, PTEN, NT5DC2, CYLD, LRRTM1, CRTC1, UBE2V2, TUBB2B, SEC24B, NPAS4, SYNCRIP, NEUROD2, TP53BP1, MARK2, DDX39A, WWP2, KLC2, GCK, POLR1B, AGO2, ZNF34, SLC30A4, SWT1, MLLT1, SLC5A7, GNA11, CUX1, VCP, ESPL1, TTC7A, SLC13A5, SLC25A3, PPP2R2A, DCTN1, ACO2, RBM46, KCNH5, CUL3, TRPM3, RHOBTB1, DIPK1A, TCEANC, FBXO15, YY1, ALAS2, ZCCHC4, TTC7B, TLX3, USP14, MYO1D, SLC7A1, LRP12, DCAF8L1, ZNF354A, CCT3, HDAC5, PLCL2, PPP4R3A, RBX1, ERN1, UBA1, SNX30, TDRD3, MYH10, CACNA1F, GET3, NTRK2, CDH8, EDNRA, MAP4K4, DYRK2, SMARCB1, PPP2R5D, BCL11A, IL1RAPL1, APBB2, TPCN1, CKAP5, TOX3, SEC61A2, MACROH2A2, PUM2, RPL32, MAPRE2, TLK1, DHX30, SYN1, PELI2, NR3C2, CLSPN, H3-3B, KDM5C, TADA2A, CREBL2, FOXO1, SLC16A10, DYNLL1, KCNJ15, WT1, GATAD2B, DUSP7, MLLT10, KCNA2, ITCH, PRKACB, FGFR2, AP3D1, OR2L2, GABRA1, ELMO1, CEACAM1, PPFIBP1, ZNF829, TBC1D31, ZIC1, LONP1, ANKRD6, PACS1, AGO3, CSF3R, LSAMP, NCOA1, CACNA1E, CSF2RB, ADGRA3, GMEB1, GJB1, NEK6, RBM5, DCAF7, SOCS7, HDAC1, UBE2E1, KDR, COPS5, PRPS1L1, OGT, KRT72, TSPAN17, ADNP, KLHL36, KDM2A, HNRNPU, KCNK9, TAS2R30, ABCF2, RAB24, DUSP9, MED12, MRTFA, SCN3A, PDE4A, CBX5, RAB2A, SMARCAD1, RALGAPA1, DHX36, SERAC1, CEACAM5, FLOT1, WDR47, DYNLRB1, ANKH, SLCO2B1, GFUS, CPSF2, ING3, AMFR, HDAC7, CIC, AXDND1, EML1, ZRSR2, ANKRD30A, ZNF674, DDX3X, RAD54L2, USP7, RPL10, CLASP1, PHACTR1, MTF1, SLITRK4, ZNF304, TRIM24, MAGEB4, TRMT2A, SHH, NLRP3, ISL1, ZBTB18, ARPP21, PRP4K, SYAP1, GTF2IRD1, SLC18A2, NOVA2, MAPKAPK2, TRPS1, VDAC1, OPA1, KCNH7, PRKCA, H3-3A, AR, IQSEC3, OPRM1, CRY2, QKI, CAD, EBP, PPP5C, BRD3, TRIM21, TXNDC9, XRN2, PIK3CB, CDK12, RHOB, ALAD, CHD2, ANAPC4, TMEM39A, PIK3R1, FMNL3, SOX5, PIK3R5, CYTH1, KIF11, ADCY5, EHMT1, SLC19A2, ITGB1, RING1, POC5, BRD1, RPL27A, STK10, SLC39A8, SETD5, BRME1, PCDHA1, SLC16A6, LHX9, KCNJ6, SMARCC2, DACH1, MAGEA3, CYBC1, EFNB2, TAOK3, UBE2H, YES1, G6PD, PRKAG1, GNA12, CNOT6L, FNDC3B, VPS26C, DLL4, KAT7, BCAP31, PBX1, RNF17, WDR77, RSBN1L, UNC5D, GPR22, ICE1, TMED2, XPOT, RORA, ZNF148, HBA1, CACNB4, ZNF283, PARP9, OR10H3, WARS1, CYTH3, SSB, PDE1B, HSD17B10, INO80, GCNA, PPME1, ZFP36L1, VPS29, GRINA, EIF5, RSU1, MBNL1, AKT2, ST7L, POLR3B, NSD3, USP37, ARHGAP10, OR2A5, PRKCB, LILRB4, TPM3, ARF3, KBTBD6, SLC7A3, SORCS3, ACOT11, TUBA8, TLK2, GPM6A, EIF3I, CERT1, ROCK2, FMNL2, LRCH1, CCDC146, TNPO3, ZMYM2, SLC44A2, GABRA3, GRIA1, SOX11, DDX46, BCORL1, SLC39A14, GNAO1, TANC2, GNA13, ZBTB7B, IBTK, HEATR5B, LALBA, STXBP3, ASPSCR1, KCNJ3, TXNDC2, NAA10, DTNA, KCND3, AHCYL2, DHX16, STX3, IKZF5, JAG2, YAP1, PIK3CA, UCHL5, PTPRT, KRTAP13-3, DDX19B, PAXBP1, AP1B1, TRPV6, MTERF3, SLC30A10, TECTA, GPR174, EXT1, TWIST1, FZD8, RHAG, BCL6, HDAC9, PLXNC1, DLG4, ZNF654, KRTAP10-3, PIAS1, XNDC1N, TNPO2, BMPR2, CCND2, FOXK1, CCT8, PPIG, CAMK2G, LEF1, KCNJ12, CLCN5, GJC1, EIF5A, STAG1, PCDHA2, FBXO11, SLITRK5, ELAPOR1, KCNN2, PPP2R5C, ZNF189, OTUD5, ACTBL2, KDM6B, PLCB1, DCAF12L1, PCBP1, C1GALT1, RNF7, P2RY10, PLK2, STXBP5, TUBA1B, OR1S2, RAB39B, TBL1XR1, CPEB2, RHOT1, PABPC3, FLT1, CDK1, CBX1, GPR137C, GDF11, BRSK2, CLCN3, ATXN7L3, WAPL, PTBP2, TWNK, MYH11, CDS1, CLINT1, ZBTB38, ELP3, RAC3, CELF3, ECPAS, PRPF18, PPP2R2C, BTF3L4, NUDT21, HAPSTR1, DCUN1D4, MIS18BP1, EYA3, C1GALT1C1, ATP1A2, DPAGT1, KRT32, TMEM239, PSMC3, SLC4A2, SP9, SMAD3, LILRA2, ESYT3, KLHDC10, ALDH5A1, PLPPR1, IGF1R, SGK1, ZMYM3, PRPF38A, LTB, AP3B2, KIT, PBRM1, TM9SF2, SLC17A6, CPT1A, QRSL1, ZYG11B, FGD2, MAP2K1, CTR9, HOMER1, VMP1, SPOP, KCND2, SLMAP, DDX42, PRC1, ACSL1, TAF1, SOX6, TASP1, ZFX, CYRIB, POU3F2, VPS35, RSRC2, RPTN, ARF4, FGFR3, CDH18, KCNMA1, SCN2A, DCAF8, SLC26A2, NPY1R, PTPRK, ARIH1, ZNF566, TRPC4, ATP7A, CEBPZOS, ZMYND8, CELF5, TUBB4A, ZNF10, MAST1, CCNL1, CITED1, ELL2, FOXG1, GLS2, SAR1A, ZC3H7A, SETDB1, BRD10, TRIM62, AADACL2, U2SURP, IPO9, DCP1B, TACC2, VRK1, ATP6V1D, JAG1, GNAI1, XPO1, TBL1X, L1CAM, MMP16, FZD3, CHD5, COPG2, KRT82, ANKRD52, TMEM184C, KLHL2, SCAMP1, STRBP, LMNA, CANX, ENY2, IGDCC3, OSBPL8, CDC42BPB, TSPAN5, SMARCE1, PRKCI, HRH2, CTPS1, VPS4A, ARF6, EPM2AIP1, CYRIA, PDE10A, TRAPPC13, CSNK2B, MAPK8, UBA3, MAGEA12, JADE3, DHX8, CDK7, KPNA6, TMEM164, DPYSL2, MYCN, RAB33A, ZC3H12B, CNOT7, SLC38A9, RAB14, LHX2, EFHC2, CHAT, LMBRD2, GRIP1, DNAJC6, OR52A1, ZNF43, IL21R, ZNF160, SLC38A1, NLGN3, TFCP2, CD151, XK, TCF7L2, PREP, OR7C1, VSTM2L, MARK3, TSC22D2, CALR, C9orf72, TRAF1, MACROH2A1, DNAJC11, SCN8A, YLPM1, RB1, ZC4H2, PRKAA1, MED23, PCNX2, KCNT2, HCFC2, ICAM5, PAN2, HSPA8, PWWP3B, ALDH1A2, SERPINE2, SLAMF6, HCN1, KLHL13, SRM, PAFAH1B1, ZFR, OR6C76, MRC2, CDK4, SIGLEC9, SESTD1, ACTB, DOK6, RBM17, KPNA4, UBE2M, ACVR2A, PPAT, ZNF157, HSP90AB1, EED, SENP5, NECTIN3, DDX39B, CDH2, MAPKAPK3, CRLF1, CNOT6, SLC4A8, SF3B3, SLC22A3, FAM50A, VIL1, FSTL4, ARHGAP26, KCNB1, ATP2B4, HNRNPDL, CACNA1D, ZNF12, SHANK2, SLC4A10, CPEB4, CCT2, MID1, DCX, FOSL2, UXS1, PDK2, CDYL, KCNJ8, REXO5, DDX6, ZBTB20, ALDH1A1, SYNGAP1, ACTL6A, NCOA6, SPIRE1, ALPK3, ATP6V0A1, CLDN5, SLC9A2, ZEB2, RRM2, CPEB3, BTG1, DIP2C, MPP1, CXXC1, PCDHGB7, PTK2, STT3B, WNK3, EDNRB, WDR43, RNF8, ECSCR, SCUBE3, MAPK14, GALNT1, NDST3, LSS, BRD4, ESCO2, FPR2, PCARE, GPR155, RTL9, SLC35B1, PAQR6, ZNF493, LACC1, SLC8A1, PARVA, IRF2, SMC1A, ATF2, CD274, SYTL4, CLDN10, TUT4, ELAPOR2, MARK1, AGO1, TAF7, RPL8, KBTBD2, KIRREL1, UBIAD1, EEF1G, ATAD5, SFTPB, GABRA2, SNRPC, IKBKE, ERLIN1, ANAPC10, BTD, RGS10, SMARCA4, ABCC4, INPP4B, KRT12, LTN1, AMOTL1, ATP2A2, CRACDL, YWHAE, BMP2, EPC1, ANO6, TRAF3, TMC7, ZNF521, APPBP2, RRM1, TXNL4A, AK9, PRG4, PSMC6, SMARCD1, MAP3K14, SYT1, DPP8, PXK, MYH7, OPN5, XPR1, SLC2A12, PPP2CB, TMEM59, PSMC5, CHMP5, FBXL16, NACC1, ABCC9, CACNB2, PTCHD1, CYP11A1, ABL1, ATP5F1A, PRR12, OR6S1, MAGOH, OR5B2, SMARCA5, AVIL, HTR4, AVPR2, ZDHHC5, PCDHA11, IFFO1, MTMR1, ADAM23, THAP1, TAS2R10, VAMP1, CXXC4, DCUN1D1, RAB5B, ERCC3, PPIP5K2, RALA, PLCG1, CAPZA2, DDX23, POLR2B, SOX2, KCND1, TRAK1, NINJ2, UBE2R2, UBTF, FAXC, ZNF250, IPO5, DGKD, CNNM2, ATG9A, PORCN, SUPT5H, SLC25A36, SCN1A, PPP6R1, PKD2, OR6C75, SCAF4, MAST3, NCOA2, RAD51, CACNG3, KCNH8, USP39, CCNK, SLITRK1, ITFG2, WDR44, MET, NFYB, ATAD2, CPNE2, KCNC1, NIPA2, SOX4, SF3B1, MICAL3, MAP3K7, ATP5F1B, SRP54, NHS, KIF5A, BMPR1B, MLLT3, CLDN11, CDC25A, LRP6, CDC5L, SMURF2, GUCY1A2, TAS2R40, TRIM13, GNAS, EIF5B, MYB, ZNF235, CMIP, NRXN1, AURKB, PCED1A, EIF4G3, UBAP2L, ACTN1, PROX1, CHST11, FNDC3A, GABRA5, SEPHS1, XPO6, SMARCA2, GNAI2, SLC6A8, MAP3K3, TUBB3, CAND1, SERPINA6, DDX17, LPCAT1, APLP2, CLPTM1L, WDR1, MSI1, RBM44, PCSK2, STK35, BMP4, ATAD2B, ZBTB46, USP22, SCARF2, PSMA3, MPPED2, STK11, WDR5, C4orf50, EIF4A3, GRB14, MAP3K2, EXOC6B, RAB6B, STK3, DDX1, TUBA3C, F5, TUBB4B, HLA-DRA, ADGRL3, NLK, TRPM7, KIF5C, PRPF19, NPAS2, INTS6, LRRC25, TNPO1, RBM12B, FCHSD2, CLASP2, ADCY2, BMP7, AP2A1, COL1A2, NAA15, SNAI2, KCNQ2, ATG2A, MYH4, USP5, NR2F2, PRKAG2, DLG2, DGKZ, NRXN3, OGA, LEO1, OR11H6, PRMT8, ZNF300, TP63, STK39, L3MBTL4, SLC6A5, POLR2A, NAMPT, KLF7, HYOU1, CDH6, ZBTB2, EPHB2, ERCC6L, CDK8, CUL1, SSH2, EI24, IP6K2, UBE2V1, PPP2R1A, SLC4A7, OBP2B, ZFTRAF1, UBN1, SRSF1, KDM8, PIAS4, SF3A3, TAF2, OR51F2, CTNNA2, CLCN4, ADAM22, GRIN2A, PNMA5, CYP2E1, GNB1, KRTAP10-6, FGFR1, TRIM37, SLC30A5, MGAT5B, ARF1, MALT1, MAEA, ARID5B, STK31, ZIC3, PPP1CA, ARHGAP1, ZBTB1, DNM1L, RBPJ, IK, GAB4, OR6K2, SIX3, KDM4B, TUBGCP3, HNRNPK, KIF3A, GRIN2B, SIDT2, STOML2, SERPINA7, OR5T1, SRSF7, MAU2, MRPL2, CHEK1, NR4A2, CDK5, UXT, RAF1, DNM1, CHD3, NOVA1, IHO1, ARHGEF18, ACTG1, GLB1L2, NEFL, SLC71A2, TAS2R4, EIF3D, MRTFB, PJA1, COL3A1, CYBB, DNAJC7, RHOG, PHC2, NR6A1, STAT1, TRAF3IP2, C8orf44-SGK3, RBBP7, UGT8, NEUROD6, PRPF40A, ARSL, ANO3, TMEM201, SLC38A7, ATP2C1, USP11, DGKH, KLHL10, ATF7IP, CHD1, SLC1A2, EMX2, RAP1GAP, FBXL3, MTREX, HEATR1, WDR81, TBR1, HSP90B1, ACTA1, PAX6, DCAF12L2, SMC1B, INHBE, LIMD1, RAC1, HDAC6, PCGF3, TOP2B, HCFC1, EXOSC9, PPM1A, PDCD6IP, ATP8A1, FLVCR1, TWIST2, TIGAR, GABRD, TRIM9, PSMD1, SSRP1, EIF4E2, SLC2A1, CWF19L2, ICAM2, KPNA3, NIPAL3, ARHGAP18, APBA1, ATP1A3, GPR3, VDAC2, SLC2A3, PRKAR1A, NRF1, KIF5B, SLC26A9, RPL41, NDST4, RFX4, KCNA6, PTPRN, ARHGEF9, MEIS1, U2AF2, ZNF208, SLC22A12, SLC6A1, FGD4, BZW1, SLC6A2, BAP1, DHX32, DLK2, TRPC5, METTL9, ELAVL3, VBP1, BRMS1L, ANKRD13B, SP4, NF2, SNRNP200, VAMP2, MAP3K1, B3GALT1, CS, PTPRS, PRPF38B, P4HA1, ACHE, TMEM163, KCNIP4, NAB2, C1R, GAL3ST1, F9, CHMP4B, CSTF3, UBE2QL1, LTBR, ZDHHC15, SNX14, RLIM, FZD5, PHACTR3, ARHGAP44, PTGER3, ATP13A3, TFAP2A, KCNH1, GABRB2, SRRD, USP43, MGAT3, TMTC3, GNAL, VSIG1, DAZAP1, AP2S1, RAB11B, FBL, SCFD1, CDH11, PRPF39, ZNF536, FOXP1, CAPNS1, SEPTIN11, TLR8, DDX18, OR5D14, POU3F4, NFIX, ZFYVE9, PCGF5, EZR, ELAVL2, TRIM2, PKN1, BACE1, RAB21, RBBP4, GK2, ANTXR1, AGFG1, TUBB, SMAD4, SCN5A, ELK1, H2AX, PAK1, XRN1, OR7A5, MAGEA8, DLG3, HIPK3, COPA, STXBP5L, NALCN, NRG1, WDR45, SH3GLB1, SETD1B, APEX2, OXCT1, RIT1, AQR, ATL1, DTNB, SAMD4B, AKAP1, PAF1, DKC1, LHX6, ADAMTS6, SLC38A4, ASIC2, ATP6V1A, HEXIM1, TMEM276-ZFTRAF1, PLSCR1, VPS35L, AAK1, NONO, RUNX3, SLC2A13, MYL4, FAM169A, USP26, SF1, GSPT2, PUM1, SESN3, KRT1, LILRB2, KPNB1, IFNA16, ATP6V1B2, GSPT1, OSBP, BDNF, RPS3, PTAR1, RTF1, MYRF, DNMT3A, UPF1, KIF1A, REST, ALCAM, NKAIN3, ALX1, RUVBL1, SRF, ACTR6, EFTUD2, LRRC58, ANKRD12, PLD5, OMA1, PCMT1, AIFM1, DDX27, TAS2R8, NR5A1, NFE2L2, PRIM1, KDM5A, AFF3, CUL2, TMEM144, SLITRK2, HCN2, ABCF1, EXOSC10, RACK1, LMNB1, ARPC1A, PHF12, SEPTIN3, SMAD2, DCAF5, AP2M1, LPIN3, HMGCS1, CIROZ, RPS6KA4, OR9G1, ADGRB3, RPAP1, RAD17, EIF4A2, TBX18, TSGA10, SNX9, ING1, NR2F1, SNAP25, RRAGC, TACR1, SYS1, RTN4R, DHX37, PITPNA, TSPAN33, DOC2B, XPO7, ZNF251, NR3C1, CCDC73, ARHGAP6, ALDH18A1, MAGEA1, PITX2, IGF2BP1, ZNF618, COG3, DIS3L2, SLC9A7, EGR1, TPM2, TOM1L2, PTP4A1, BMAL1, CNGA1, CCDC6, TRIM27, PABPN1, GBP5, CHD4, STARD3NL, TBL3, MINK1, ATP8B2, CBFA2T3, MYBPC1, ZDHHC17, STS, DAZL, ATP13A1, FOXP2, ZNF14, ZNF407, NRXN2, MEIS2, EPHA7, PPP6C, DPF2, TNFAIP1, CDK13, ITGA5, TFE3, FCER1G, CTCF, ALKBH5, DCAF1, TGFBR1, IQSEC2, OR5AP2, HNRNPH1, OR7G2, SSTR2, JADE2, KDM3B, RHOF, H2BC1, RALGPS1, PSMA4, KDM1A, RNGTT, EXOC1, PRPF6, KCNN1, GALNT17, BRAF, TRIM8, NUF2, RRP9, SDCBP, TAOK1, SATB1, POU3F1, LMX1A, KCNAB2, SHOC2, CCL13, MARCHF5, ZXDB, DFFB, ZNF81, NIPA1, ABCB7, KDM7A, OR9I1, MOSPD1, AGPAT4, TASL, BZW2, OR2B2, RASA1, PCBP2, SNX24, PLCL1, SLC32A1, XPO4, CACNA1C, SLU7, MAGEA11, FSTL5, RPL10L, SLC4A4, KIFAP3, XPNPEP1, SLC12A2, HDLBP, GPRASP1, ELF4, HMGCR, GABRB3, CSTF2, KRT84, HSP90AA1, ZNF777, CACUL1, MYRFL, CLSTN1, LHX5, WNT3, RBM39, BCL2L2-PABPN1, ATP1A1, ANK1, PPTC7, VPS39, BTBD8, NTNG1, RAB30, KRT15, RTCA, SLC20A2, SRSF3, HLA-G, HERC3, GRIN2D, PDE8A, PRDM9, FOXD2, DCUN1D3, ZSCAN23, KCNK3, SENP2, PAPOLG, RNF145, PKN2, CACNA1A, CADM1, HNRNPA1, STT3A, DDOST, DHDDS, CDC40, CNN3, SPIN1, MAP2K4, AGBL5, TNKS, CFL2, KIF4A, UBE3A, SIAH1, EGR3, USP33, RORB, KHSRP, MYT1L, RANBP1, ZDHHC8, STAT5B
